Paper: PMC5325435
Source: Rummagene, which extracts columns of genes from supplementary tables. Genes are given as human symbols even where the study used another organism, and not in the table's order.

Column: oncotarget-07-64191.nxml--Gene
Caption: global DNA methylation levels in BC patients compared to controls (mean β of cases: 5**2**)  Methylation levels of respective CpG sites of seven genes in replication and pre-validation roundMethylation difference (case –control)RPTORMGRN1RAPSNFUT4RADILMIR145MSI2
Genes (6): RAPSN, RPTOR, MGRN1, MSI2, RADIL, FUT4
